Source: Rummagene, which extracts columns of genes from supplementary tables. Genes are given as human symbols even where the study used another organism, and not in the table's order.

Genes (764): ZNF609, RERE, MYT1, EIF4E, DPYSL3, SF3B1, NLK, SMARCD3, TOX3, H2AC21, E2F1, MAPK14, HDAC2, NUP155, CKS2, MYCN, CALR, KPNA6, SMARCA5, ABL2, LHX2, GTF2H1, RPS9, MAPK10, HIPK3, MNAT1, ENAH, TAF5, CCNB2, BRCA2, DHX15, PGM1, MEF2C, LIG1, RPL27, EIF5B, H2AC6, STAT3, LHX1, H2AC14, HSPD1, SMCHD1, NUP54, BMPR1B, SCNN1A, DLX5, RPA1, THRB, NTN1, ING4, BUB1B, TMEM121B, NCOR2, EEF1A1, FGF13, PSMB2, DKC1, ZFHX4, SLC25A37, RPS5, DTNA, NSUN3, FGF1, ELOVL2, PPP1R12A, RPS3A, NCOA2, NCOA6, FGF12, PTPN2, PBRM1, AR, CSNK1D, NOTCH2, FGF16, NCAM1, CCT8, HOXD12, MAPK8, YWHAZ, PSMB3, PFN1, DLG2, JAK1, BMP2, MAD2L1, INHBA, PIPOX, SIN3A, MAPK3, PSMC3, NFIB, TYMS, HIF3A, DVL2, RIT2, ATP2C1, TBX3, RGPD6, ZFP36L1, SPRY4, DAXX, HDAC1, JAK2, NUP205, HSPA8, INSR, PAX2, RPL23, TP53, RPS23, COL1A2, TUBA4A, COL1A1, H2AZ1, POLD1, POSTN, HOXA9, CTNNB1, BATF, CAMKV, JUN, NUP50, GNL2, COL6A3, PPM1G, FBXW7, GLI2, PIK3R1, WASL, H2AX, LSM6, PPAT, MAT1A, RAD21, BRCA1, ELK3, TCF3, CCT3, H2BC11, UPF2, RPL27A, CTBP1, STAT6, TAF9, KPNA2, PSMC2, FRS2, CBL, YWHAH, H2BC14, ZIC3, HAT1, IKZF2, SOX4, FBXL20, HDAC3, ANK2, EIF2S2, MAPRE1, RPS14, PRKAA1, ZNF600, ATXN7L1, MCM5, HOXC5, PSMD3, GART, RFC1, ELN, HIRA, MYF5, FGF9, WT1, NR3C1, PABPC4, PCDH7, AKT1, RPS25, RPL10A, DDX17, RPL14, UGDH, FBL, BMP5, CCNE2, JUP, ERBB3, STAT4, CBX4, ENO3, LINGO2, PSMC1, IGF1R, NFYA, BRAF, TBP, RPS3, TOP2B, NR1H3, RET, TP63, CDC7, CASP3, EP300, HMGB2, MAGI3, TOX, CDK2, MSH6, SMAD2, RPS11, PPM1F, ARAF, H2BC3, SPRY1, FRS3, ITPR2, CDC20, HES1, RPA2, ACVR1B, SRF, PSMA3, KPNB1, SMARCC2, SRC, RBL2, AKAP1, YWHAG, WNT4, PIAS2, RECQL, PSME3, CCNC, PSMB1, MAG, AEBP1, MTA1, ASF1B, FGF17, PCNA, MRE11, KLF13, ATIC, PAX7, SNW1, SMC4, BUB3, RNF103, OTX2, DLL4, RPL24, KPNA5, GLI3, AURKA, THBS1, CHAF1A, RB1, HNRNPL, SMAD9, FZR1, ID3, UNC5B, ESCO1, KRR1, PSMA6, RUVBL1, RPLP0, RPS2, RPL35, G3BP1, CDK6, SP3, BMP4, DLG1, SMAD3, NEUROD1, RELA, PA2G4, RARA, UBB, CCNE1, NFKBIA, ACTG2, UBA2, COL12A1, PLK1, SULT1A4, EBF1, SOX3, GTPBP4, SMAD6, EIF4A2, HIPK1, BCL2, ELK1, RPL7, GLI1, MYBL2, CSNK1E, FZD1, EED, ETS1, JUNB, IPO5, HOXC6, NRG2, SMARCD2, RAC3, MPP4, USP32, FGF5, TSC2, TOP1, G3BP2, PPM1L, NIPBL, NUP37, CDC25A, TEAD4, HSPA4, MTA2, DUT, FYN, H2AC25, SMARCA2, TRIM24, SALL1, CDC27, MXD1, EGR3, EGR1, HMGCR, CCND1, PSMD11, RPL10L, NRG1, KPNA1, PTGES3, COPS5, COL4A5, MAPK1, ZBTB17, NRAS, FOXO1, RPL4, MPP3, HMGN2, RRM2, NUP93, ADAM10, PPM1A, EIF3E, GJA1, CCND3, MPP1, ELK4, MPP7, CHEK1, YES1, H2BC26, TENT5A, POU5F1, ATP1A3, DDX5, ING3, PAX6, MYB, PPP2R2B, DCC, EIF3B, PSMD13, SIAH1, RPL3L, HNRNPK, PIAS1, SOX9, RFC5, RANBP6, WDHD1, ACSL4, PRKAR1A, NFKB1, H2BC21, MAP1B, RAD54L2, ZNF292, DLK1, PRKACB, PPM1K, PSMD14, APEX1, HOXB9, E2F4, HMGA1, CSF2, FN1, ZNF281, SMC1A, GNL3, SEC61A2, COL3A1, ERBB2, PITX2, SP2, EIF3C, ATAD2B, HDAC9, STRBP, PIK3CA, ATF1, ZNF503, EYA3, PPARGC1A, RBBP7, ASF1A, SMC6, ROBO1, ETV6, PIK3CG, POLA1, TCERG1, TUBA1A, AMMECR1, SMARCA4, PSMB4, SMARCC1, SMARCA1, UBE2I, CDH2, YBX1, GPR22, MED1, WAS, MYOD1, PSMD10, WDR44, PSMA4, BACH2, H2BC17, RPS24, PNO1, TBX2, NR5A2, RAC1, PCDH8, STAT1, SMAD5, SOS2, ABL1, ACTA1, ATXN1, CSNK2A1, SMARCD1, H2AC12, FGFR4, WRN, IPO9, JARID2, KIF23, PLCD1, FGF2, EIF4G1, GRAP2, PIN1, MFAP2, PRMT1, APP, EIF4A1, CEBPB, SNRPD1, NR5A1, GRB2, FABP1, LCK, ATXN2, NOTCH3, SMC2, H2BC9, DLEC1, CSE1L, MYF6, CDT1, TNPO1, SPARC, PPM1B, LMNB1, EWSR1, BGN, WDR26, CHTF18, PSMD6, SP8, LMO2, NSUN5, PISD, H2AC1, PSMA1, PPM1E, PAICS, CCNA2, PSMD2, RPS7, USO1, HOXA10, ENY2, EIF3A, BUB1, MTFMT, HNF4A, PSMC6, RPS20, CSNK2A2, GRHL2, FGF7, MAP2K2, CASK, PALS1, ETF1, TPR, MINPP1, BMPR2, EMX2, PHB1, CORO1C, RPL37A, RPA3, UNC5D, ESR1, CETN3, CCNT2, NAP1L1, YWHAB, ACTB, MSN, HMGB3, ATF2, EEF2, SP1, XRCC5, ILKAP, PRKCE, IGF2, VBP1, MYL4, PIK3CB, SKP1, MCM2, PICALM, CS, SIRT1, POU4F3, PSMA2, RHAG, FGFR2, SPEN, RFC3, RPS17, UBE2D1, CNBP, PAPOLA, CDK3, PRIM1, SFPQ, TLE1, GTF2B, H2AJ, SMAD4, HOXA5, YY1, FEN1, YWHAQ, LOXL1, KLF9, SOX10, NSUN6, SV2A, CRKL, HNRNPH2, XPO5, ERBB4, PTBP1, RPL29, TSG101, SIX3, FGFR1, CDC6, MAGI2, SSB, MCM7, RPS16, THOC1, STMN2, HNF1A, NFATC2, ACE2, MITF, PSMD1, DLX2, MMP2, WDTC1, SMARCE1, E2F3, MAPRE3, ERCC4, PTK2, MCM4, DLG4, RGS7, CDC25C, NCOA1, PSIP1, NOTCH1, MCM3, RHOA, EIF2S1, CDKN1A, H2AC20, RBL1, LDB2, UQCRH, TPK1, CKS1B, RPS4X, BMPR1A, DHX9, PSMA5, DACH1, GSK3B, MYH2, UBE2A, IMPDH2, TFDP2, RAD51, PABPC3, FOXA3, BMP7, ACVR1, RFC4, PDGFRA, SATB2, PRKG1, MCM6, XPO1, PSMB5, CREB1, UBE2C, CHEK2, PSMD8, DRGX, CRH, PARP1, HOXB5, SYNCRIP, CXCR4, MGA, MAP2K1, PLP1, ATP2B1, SIX2, FOXP2, ITGB1, NUP88, PPP1CC, TLE4, LEF1, TP53BP1, RRM1, NOVA1, PSMD12, TGFBR2, TRRAP, RPL18, TGFBR1, RFX3, TPX2, EPHA7, MSH2, PRDX2, CCND2, HNRNPR, GAD1, COL2A1, NUP107, UGP2, GNB1, ACTG1, SALL2, PPP1CA, PAXIP1, PRIM2, PRP4K, EGFR, BTAF1, SMC3, RAC2, TBL1XR1, PRKAA2, TFAP2A, TEX264, SEC61A1, IRS1, RBMS1, GATA4, EIF3H, HRAS, RPL11, MDM2, EGR2, PSMD4, FOS, EZH2, PPP3CA, MAPK9, NBN, PAX3, ADNP, EIF2S3, IGF2BP1, CCNB1, PSEN1, RANBP2, TBR1, ACVRL1, FOXO4, NUP153, DEK, PAK1, LUM, KRAS, TEK, NPAT, HIF1A, GPM6B, ATP5F1B, CDX2, CBX8, RAF1, AKT2, SCAMP1, NUP98, PHIP, POLR2A, DLG3, TFAP2C, TCF4, VCAN, H2BC12, MTF2, SMAD1, NF2, POU2F1, PLS3, RBPJ, CREBBP, NUCLEOLIN, PSMA7, TAF3, POLE2, CDK4, CCNK, PPP2CA, RPL9
Column: 41525_2023_363_MOESM2_ESM.xlsx-Supplementary_Table_6-Unnamed_10
Caption: We obtained WGS from **1**  Supplementary Tables

Genes (767): EIF4A2, RPL10A, MAPK8, ERBB2, PPP2R2B, RPL37A, CASK, POSTN, HOXA10, E2F3, RB1, NUP205, HNRNPR, NOTCH3, BUB3, PPM1B, CNBP, PAXIP1, SEC61A2, COL12A1, PRKAA1, ZIC3, RUVBL1, H2AZ1, ZNF281, GLI1, H2AC14, DDX5, LHX2, CCNB2, MCM7, STAT6, PGM1, SMARCA2, MYB, NSUN6, CREB1, UBE2C, CCNK, ESCO1, IKZF2, GART, FOXP2, SOX9, ROBO1, CCNB1, MITF, H2AX, EEF2, POLA1, HMGB2, LIG1, FGF5, PSIP1, AR, IGF2, ZNF292, FBL, SV2A, EP300, PCDH8, CCND1, PIAS2, THRB, RRM1, CRKL, TBP, PSMD6, ABL1, PALS1, PARP1, RPS17, SALL1, CKS1B, H2AC12, MED1, SPRY4, SFPQ, CDT1, MPP1, HMGB3, PPM1A, MCM6, RFX3, ASF1B, TFDP2, MRE11, NUP153, MYBL2, FRS2, KRR1, HNRNPK, PSMA7, IPO5, PPM1F, FGF7, MAPK3, EIF2S1, RPL24, DLG4, ATXN7L1, PSMC1, NLK, TOP2B, WDHD1, CKS2, NUP98, MAP2K2, RPS7, GJA1, ACVRL1, SOX3, HIPK3, SMAD9, PPARGC1A, PSMA5, RPL3L, CCNT2, MAPRE3, HDAC3, BRAF, EIF4A1, CCND3, NFKBIA, RPL10L, PPM1K, WAS, STAT3, HOXA5, NFKB1, PSMA6, H2AJ, BRCA1, KRAS, H2BC14, JARID2, SP8, MYH2, MYT1, ARAF, SMC4, CCT3, EBF1, NOTCH1, PIK3R1, USP32, TGFBR1, MYF6, HDAC9, ATXN2, CSNK2A1, CHAF1A, PTGES3, WDR44, PSMD8, PSMB1, MAPK10, PSMC3, ENY2, RBPJ, THBS1, YWHAB, RRM2, RPS23, SIX3, CDC25A, FGF13, CBX4, SMAD1, MTA2, TLE4, AURKA, PIPOX, CSNK1D, RANBP6, ACVR1B, PSMA3, MAG, SP1, CDC27, CTNNB1, SMC1A, RFC3, UBE2D1, RPL27, COL1A2, RPS11, CBL, SMARCD3, SMARCC1, RELA, MCM5, MCM2, NCAM1, H2BC3, DPYSL3, SIX2, SMC6, MAPK9, HAT1, FOS, PRMT1, YWHAQ, PTK2, COL1A1, PSMD4, ASF1A, FYN, EIF4E, PRIM1, CRH, FOXO4, IPO9, MNAT1, YWHAZ, ID3, COL2A1, SALL2, SYNCRIP, TNPO1, HDAC2, SMAD3, DEK, CCT8, ZNF503, TFAP2C, RANBP2, CCND2, RPL4, PTPN2, UGP2, WDTC1, MEF2C, HOXC6, ELK3, BTAF1, TENT5A, H2BC12, SMCHD1, TYMS, JAK2, EIF3H, EIF3B, ENO3, ILKAP, DVL2, RBMS1, ELK1, HOXD12, EEF1A1, HIF3A, RPA1, RERE, ELOVL2, EPHA7, MAP2K1, CHTF18, WDR26, PSMA1, NUCLEOLIN, H2BC9, DLX2, H2AC20, STAT4, SMAD2, TBX3, PRKG1, EZH2, IGF2BP1, EYA3, PPP1CC, NRG2, PABPC3, CCNA2, PAX6, MTFMT, PAX3, DLX5, HOXC5, SNW1, KPNA6, RPA3, EIF3E, PPP2CA, BMPR1A, PSMD11, ACTG2, H2AC1, THOC1, LSM6, LEF1, CALR, PSMC2, HSPA4, FZR1, NPAT, AEBP1, H2BC21, TUBA1A, POU5F1, LMO2, E2F1, TEX264, MPP3, CDC25C, SSB, XPO1, STAT1, UQCRH, DRGX, HDAC1, TCF4, RBBP7, ANK2, DLG1, PPP3CA, H2BC26, PPP1R12A, NR1H3, UBA2, STRBP, CORO1C, BMPR1B, TFAP2A, FGF12, GNB1, ADAM10, GSK3B, PSMB5, ACSL4, PAX2, PSMC6, MAT1A, BMP7, NFATC2, ITGB1, NSUN3, ATF2, NUP37, PSMB2, CSNK1E, CDK2, DDX17, NCOA1, CASP3, UBB, EIF3A, COL3A1, ATAD2B, BGN, VCAN, NOTCH2, FGFR2, RPL35, SPEN, JUNB, PPM1G, PTBP1, FGFR4, XPO5, PAPOLA, SP3, FGFR1, SOX4, SIN3A, MYL4, SMARCE1, DCC, DACH1, HRAS, PCNA, FOXO1, FZD1, LUM, UPF2, UNC5D, LDB2, TOP1, TRRAP, MAPRE1, SMAD6, PICALM, XRCC5, HMGA1, YWHAG, EGFR, PITX2, TLE1, RPS20, CCNE1, FBXW7, PSMD12, RECQL, RPL29, DLEC1, TPR, NUP155, RPS9, ZFHX4, DLL4, RPS14, FGF9, ZNF600, SIAH1, LMNB1, PIK3CG, RPL7, ATP2B1, GTF2H1, PFN1, HNRNPL, ABL2, CXCR4, MINPP1, YWHAH, POU4F3, RPS3A, PRP4K, MMP2, RAC2, EGR2, KPNA2, WRN, ATF1, BUB1B, NR3C1, NUP54, HIPK1, FN1, RIT2, POLD1, NTN1, ATIC, ACTG1, RAD51, RPS25, MCM3, UBE2I, WNT4, KLF9, SKP1, PPAT, SEC61A1, IGF1R, HSPA8, CDH2, BMPR2, FEN1, RPL14, PRKCE, EGR3, BMP4, EIF2S2, VBP1, SRC, CSF2, PAICS, SOX10, GRHL2, EIF5B, SPRY1, RPS3, RPL23, RHOA, HOXB5, RAD54L2, TUBA4A, BMP5, BMP2, ETF1, PA2G4, PHB1, NUP107, MYCN, HNF4A, KPNB1, PSMD14, RET, RPS2, SCAMP1, SMARCA4, CDK6, GLI3, PAK1, USO1, TEAD4, INHBA, PSMB3, HMGN2, PBRM1, RPLP0, ZBTB17, PLP1, NF2, CDC7, SCNN1A, CHEK1, SRF, ERBB3, TBL1XR1, AKAP1, RAC1, COL6A3, COPS5, UNC5B, MAGI2, PDGFRA, SMARCD1, RBL1, HOXA9, POLR2A, PABPC4, LCK, DLG2, EED, GPM6B, APP, MAPK14, TP53, PSMB4, RHAG, TAF5, AKT1, RBL2, OTX2, HOXB9, EIF2S3, FOXA3, DTNA, EMX2, TRIM24, DLK1, PHIP, FGF1, FGF16, PRDX2, ZNF609, PRKAR1A, GNL3, ETV6, TOX, MAD2L1, H2AC25, PSMD1, FRS3, RAD21, RPL18, RPS24, CCNC, PSMD2, RGPD6, WASL, ERCC4, LOXL1, NFIB, NIPBL, PRKAA2, SPARC, PIN1, E2F4, KPNA1, JUP, SLC25A37, EIF3C, NR5A2, NCOA6, HES1, SATB2, FABP1, CDK3, ELK4, KLF13, RAF1, GNL2, PRIM2, PSMA4, EGR1, LHX1, NCOA2, NRAS, NBN, PAX7, BUB1, CDKN1A, TPX2, SIRT1, CTBP1, PRKACB, TMEM121B, WT1, GLI2, GAD1, IRS1, BATF, MXD1, IMPDH2, G3BP2, RPL9, PSMD3, SEPTIN8, BRCA2, RGS7, NRG1, MAGI3, PPM1L, PALS2, PLK1, ATP1A3, DHX15, PSMD13, DLG3, SP2, JAK1, MDM2, PPP1CA, ATXN1, ENAH, CAMKV, HNF1A, CCNE2, TGFBR2, SMC2, MCM4, ZFP36L1, TSG101, ING4, RARA, H2AC21, EWSR1, TBX2, TAF3, PSEN1, MTA1, PIK3CB, MTF2, DHX9, ELN, PCDH7, HIRA, PSMD10, TP53BP1, TCF3, H2BC17, SMC3, STMN2, LINGO2, GRAP2, NSUN5, PPM1E, GATA4, ATP2C1, CSNK2A2, ADNP, SMARCA5, MSH6, RPS5, CDC20, YES1, GTF2B, KIF23, RPA2, RAC3, ACTA1, TBR1, TSC2, HIF1A, PIAS1, FGF2, CDC6, GAS7, NUP88, NAP1L1, SOS2, PIK3CA, ATP5F1B, RPS4X, POLE2, MAPK1, BCL2, TAF9, SMAD4, PLCD1, HMGCR, CHEK2, DUT, MYOD1, ESR1, YY1, ACE2, SMARCD2, EIF4G1, SMARCC2, PISD, PSME3, RPS16, TEK, GPR22, H2BC11, GRB2, RPL11, MGA, NFYA, ITPR2, JUN, UGDH, SULT1A4, POU2F1, MFAP2, CETN3, NEUROD1, BACH2, CEBPB, UBE2A, RFC1, INSR, RFC4, DAXX, ERBB4, RFC5, TCERG1, NR5A1, CBX8, SF3B1, SNRPD1, FBXL20, CSE1L, MPP7, GTPBP4, MAP1B, ING3, COL4A5, G3BP1, H2AC6, TPK1, CS, NCOR2, MSN, AMMECR1, SMAD5, ETS1, TOX3, CREBBP, PLS3, MYF5, PSMA2, FGF17, CDK4, RNF103, NUP93, CDX2, HSPD1, MPP4, APEX1, NUP50, SMARCA1, NOVA1, MSH2, PNO1, ACVR1, TP63, YBX1, AKT2, ACTB, KPNA5, HNRNPH2, RPL27A, DKC1
Column: 41525_2023_363_MOESM2_ESM.xlsx-Supplementary_Table_6-Unnamed_11
Caption: We obtained WGS from **1**  Supplementary Tables

Genes (861): RCOR3, H2BC5, ZCWPW2, CECR2, MACROH2A1, PKN1, CENPS, PHF6, PIWIL1, PARP10, GATAD2B, FBLL1, MBD3, SOX9, SBNO2, KDM3A, FAM156A, KANSL3, NCAPD3, LEF1, H2BC12L, SETD5, DPF3, MORC2, TLK2, NAP1L1, SUDS3, PADI6, KMT5B, BORCS8-MEF2B, MLLT3, BAZ2B, WDR70, MSL3, ACTL6B, TSPY4, HDAC3, LIN54, NRIP1, SAP130, EZHIP, COPRS, SMARCA5, SAMD1, JDP2, CENPU, NCAPG2, PRDM9, KAT7, IPO7, CENPV, PCGF6, HDAC2, SUPT3H, PRMT8, SATB1, WIZ, PER2, TRMT112, VRK1, CDK9, JAK2, CHD1L, RIOX2, NRDE2, MIER3, HDAC9, NOC2L, SMYD3, TADA2A, TTLL12, H2AC15, MORC4, CHD5, KNL1, CBX1, ZNF451, YEATS4, TAF7, EID1, GATA3, NAA40, DNMT3A, MORC3, SPIN3, TRIM28, ATXN7L3, PRDM1, SMG5, PRMT2, H4C5, MIDEAS, H3C4, ZNF335, PRDM4, CD1D, HES1, MCM2, CTR9, SETD6, NCOA2, PCGF1, H3-3A, PAF1, BRD9, CCNB1, BRMS1L, TRRAP, ATG5, UBE2N, HSPA1A, NFKB2, H2AC19, PRDM16, SNCA, LRRK2, ATAD2B, CEBPB, PINK1, H2BC15, CENPX, PRMT1, ACTB, ITGB3BP, SFMBT1, CENPT, PAGR1, CKS2, SMARCE1, H4C4, MACROH2A2, NASP, WDTC1, TRIP12, L3MBTL2, H3C8, RYBP, H3C14, JADE2, CIRSR, H1-10, PADI2, WRAP53, CBX2, EPAS1, ZBTB7B, MAP1S, TP53BP1, SMARCD3, NAP1L4, CHEK1, PADI3, H2AC12, ELP5, HINFP, MECP2, DTX3L, PKN2, HPF1, SPIN1, CDK5, KAT8, TRAF6, TCF21, H4C9, ACTBL2, FAM156B, SUV39H1, NAA60, MBIP, CHAF1A, AASS, TNP1, CTCFL, SPIN2A, H4C3, SAP18, ETS1, HMGB1, PRDM7, LCOR, SRF, CKS1B, DYDC1, CTNNB1, H2AC11, BRCC3, TSPY10, MTA1, PRDM5, SMARCD1, ARID4A, MIER1, CENPL, SMAD4, TAF6L, MEN1, GMNN, H2AZ2, CHD3, SMARCA1, SPTY2D1, HMGA1, SFMBT2, H4C6, HOXA10, TSPY1, SPIN2B, RERE, KDM1B, CBX8, RCOR1, NSD3, SAP30L, HCFC1, BRD2, SMARCAD1, AKAP8L, H2AC6, ECD, CDK1, HIRIP3, DYDC2, MSL1, NCOR1, PWWP2A, MBD2, SP2, ATF7IP, CREBBP, RLF, PAXBP1, MSH6, LDB1, SMARCB1, PER1, RNF2, TADA3, SATB2, BRPF3, H1-5, ARID5B, NAP1L2, H4C16, KAT2A, CENPC, KDM1A, NUDT5, SAMD13, ATF2, MAGEA2, MIS18BP1, ASXL1, GRWD1, SCML4, UBE2A, SREBF1, H3C2, EPOP, AURKB, L3MBTL3, RUVBL1, AURKA, PPHLN1, KMT2C, CTCF, NPM1, CRTC2, MYB, CARM1, PHF20, CENPN, DR1, SETD7, KAT6A, DCAF1, HIF1A, BRDT, KDM2B, TSPYL1, DEK, HNRNPD, CENPH, TET2, EPC2, TAF9, BRCA2, BRWD1, USP21, H2BC18, CREB1, AIRE, PCNA, LRWD1, KANSL2, SIRT2, WDR77, CDC45, RESF1, KMT5A, ARB2A, BRD3, VEGFA, MORF4L2, BRD8, SCML1, RCOR2, H2BW1, RPS2, H2BC21, RBBP5, TOP1, PAX6, BAZ2A, TOP2A, PBRM1, KDM6A, NCOA1, SAMD11, H2AP, UBE2E1, TBL1XR1, MAP3K12, INO80, EGR1, MAGEA1, ING3, TAF12, AKAP8, PRKD1, ERCC6, TET1, SIRT1, IKZF3, PWP1, PHF19, TPR, IRF4, PAX3, NACC1, USP3, ZNF541, H2BC17, ELP6, MEF2C, KMT2A, H3C13, CENPP, CBX5, MYC, ENY2, UBE2B, ATXN7, PHF10, SAMD7, KLF4, SIN3B, MEF2B, IPO4, PHIP, UBR2, H4C1, ING5, KDM4B, KPNA2, SGF29, DPF2, ACTR5, H2AJ, MAPK3, GCM1, CENPA, H2AC25, TRIM37, ELK4, SIN3A, SETD3, MYOD1, H3C3, MIS18A, SETDB1, H2AC13, ANP32E, RUVBL2, PSME4, H1-8, UHRF1, TASOR, ACTL6A, HDAC6, TP63, ATAD2, TBL1X, YEATS2, SMCHD1, BRMS1, SYCP3, ANKRA2, MTF1, H3-3B, PHF21A, CDC73, NKX3-1, SRCAP, RBBP7, PRMT6, C6orf89, CLOCK, CAMTA2, GLI3, PAK1, INO80B, DNAJC2, GCG, DPPA3, CDKN2A, H1-4, MTHFR, ING1, HR, KAT14, BLTP3A, RIF1, HUWE1, TSPYL5, NAP1L3, DHX36, CENPM, TP53, SUPT6H, NTMT1, ZMPSTE24, SIRT7, KDM4C, NELFE, HDAC7, USF1, RNF20, APBB1, EZH1, KDM4A, HDAC5, OTUB2, INSM1, CAMK2D, SIRT3, JMJD7, NACC2, H3C6, L3MBTL1, NR2C1, NPM3, SHPRH, OGT, KAT6B, JADE3, H3C15, CDC20, BCL6, SMARCC2, OTUB1, YWHAE, APOBEC1, TAF5L, MLLT6, USP51, TRIP4, PRMT5, BCOR, DMAP1, HDAC1, RBM14, MUC1, GLYR1, RELA, ELP3, AURKC, CABIN1, PRKAA1, RCC1, FBL, NCAPD2, PCGF3, TBL1Y, TAF1L, MAGEA2B, UIMC1, PRKCA, INO80C, H2BW2, ESR1, SIRT6, ZBTB1, BAZ1B, MORF4L1, FOXA1, ATM, ANKRD1, ZMYND8, EZH2, PCGF2, SART3, POLE3, SUPT7L, HSP90AA1, MECOM, MTA3, ASH2L, PADI4, TET3, PYGO1, TADA1, SUPT20H, BAZ1A, ANP32A, BEX4, PABPC1L, PRKD2, ZBTB7A, SDR16C5, CDK4, KDM2A, PRKAA2, DDB2, H2AC1, RING1, KDM3B, SPHK2, BRD7, BEND3, CENPI, TFAP4, PHC1, TLK1, EHMT2, AICDA, TSPY2, CDAN1, SETD2, SPIN4, CHRAC1, ELP1, KDM5B, TNKS, ACTR8, BMI1, NEK11, JADE1, KANSL1, HSF4, ARID4B, PHF8, H2AC18, CCNA2, TAF5, H4C15, H4C12, SET, THAP7, ARID1A, KMT2D, NR2E1, MYOCD, H3C7, H4C13, TSPYL6, PHF1, H2BC26, SETD1B, PHC3, KAT2B, SMYD2, TWIST1, HIPK4, ARID2, NOP56, MPND, HCFC2, RBBP4, USP15, RAG1, CDYL, TAL1, SFPQ, EPC1, H2AB1, PCGF5, AEBP2, DPF1, CENPW, H2AX, TSPYL2, TSPY3, H2BC9, HDAC11, JARID2, KDM5D, TONSL, SKI, L3MBTL4, SMARCD2, JMJD1C, H4C7, NPM2, RTF1, HDAC8, MSL2, HMGA2, ELP2, DNMT3B, EED, H2BC3, KAT5, H2BC14, M1AP, WAC, TRERF1, MAP3K7, LEO1, MYSM1, UTY, GFI1, SNW1, SMYD1, CTBP1, USP7, CENPO, NUDT21, HNRNPC, KDM5A, CBX3, MEAF6, STPG4, H2AC16, KMT2B, PRKCB, PARK7, CHTOP, GATAD2A, PIWIL2, MRGBP, H2AZ1, RNF40, MLLT10, H2AB2, PARP1, UCN, DOT1L, H4C8, RAC1, IWS1, MIER2, SBNO1, PYGO2, SETD1A, SSRP1, PRDM12, CHD7, VPS72, BCAS3, MBTD1, CHD2, IPO9, EP400, CHD4, STAT1, SPI1, MEF2A, SKP1, YWHAB, H2AB3, SKIC8, ANP32B, H1-2, RNF168, PRDM14, H3C11, H2BC12, IL1B, PHB1, MEF2D, ACTR6, NSD1, HIC1, RB1, SMARCA4, HSP90AB1, H2AC21, SETSIP, RPS6KA4, DNMT1, RNF8, SUZ12, NFE2, MST1, UBN1, BRD1, KDM5C, ING2, NAA50, MAPK8, ELP4, GPS2, HDAC4, SCMH1, ZNFX1, H1-0, TOP2B, NAP1L5, DACT1, DPY30, PRMT3, USP49, WDR5B, H3C1, INO80E, SCML2, TSPY8, ZMYND15, KDM4D, FMR1, RRP8, BRD4, H4C11, UBR5, BAP1, BRCA1, CDY1, EP300, H2AC7, TSPYL4, HAT1, ASH1L, TRIM68, PRMT7, TAF10, TNP2, BHLHE41, NIPBL, CENPK, HSPA1B, CXXC1, DAXX, PHF2, PHF13, ZMYND11, KCTD21, UBE2U, HP1BP3, CDK2, RIOX1, CITED2, HEY2, TADA2B, H3-4, H2AC14, TAF1, PARP9, WDR82, MTA2, BAHD1, PRKCD, LCORL, REST, CHAF1B, TRIM24, NSD2, SETMAR, OIP5, GATAD1, PAX5, CHD1, FOXP3, SETDB2, CBX4, NCOR2, HEMK2, H2AC8, RAG2, CTSL, ASF1A, CHD8, H1-3, SUV39H2, RFXANK, USP22, ZNHIT1, H2BC1, H2BC13, LIF, TDRD3, KANSL1L, KDM7A, H4C2, H3C10, PAXIP1, HMG20B, H1-1, SMARCA2, HJURP, WBP2, CENPQ, MTF2, SP1, CUL4B, WDR5, SAP30, SUPT16H, ATRX, MCRS1, H2AC17, TRIM16, ARID1B, HELLS, RSF1, ZNF274, HDAC10, RPS6KA5, KDM4E, H2AC4, HASPIN, NR1H4, KMT5C, JMJD6, CDY1B, ASF1B, H3C12, HMGB2, HIRA, CCND1, PRKN, PHF14, ZCWPW1, USP16, BRPF1, DDB1, USP17L2, PIH1D1, BPTF, UHRF2, KMT2E, RAD9A, CRY1, ARRB1, MPHOSPH8, PADI1, NFKB1, PHC2, H2AC20, H4C14, INCENP, KDM8, H2BC11, H1-6, SMARCC1, MCM3AP, KDM6B, AUTS2, ING4, EHMT1, PPM1D
Column: 41525_2023_363_MOESM2_ESM.xlsx-Supplementary_Table_6-Unnamed_12
Caption: We obtained WGS from **1**  Supplementary Tables

Genes (862): MIS18A, HSP90AA1, MIDEAS, ASXL1, HSPA1B, SMARCAD1, PHF14, MAP1S, VRK1, UBE2B, BRD4, TBL1X, PHB1, MACROH2A1, KMT2D, SAMD11, ACTB, H2BC8, EED, KDM6B, H2BC12L, PYGO1, NCAPG2, TAF5, BEX4, H2AB2, TRERF1, BCL6, CENPK, VPS72, CHAF1A, MTA2, DAXX, H1-3, ANKRA2, PYGO2, NAP1L4, CHTOP, UBR5, CDK4, PRMT5, NACC1, KDM4B, NFE2, H1-2, CDY1B, STPG4, EZHIP, NCOA2, KDM4D, NOP56, UTY, RPS6KA4, KAT6B, PARP1, MCM3AP, SETD1B, GATAD2A, VEGFA, CENPV, HCFC2, PRMT8, CHD1L, YWHAB, SYCP3, MYSM1, PRMT6, ELP3, TTLL12, ING4, TAF7, ELK4, ING2, DNMT3B, MEAF6, PKN2, TSPY1, PAXBP1, GATA3, AASS, USP51, RIOX1, RNF40, BRCA1, H4C11, SETD5, EHMT2, YEATS4, PRMT1, SKI, SAP18, TAL1, ASF1B, ANKRD1, SIN3B, H4C2, ENY2, ATG5, SAP130, SCML4, HDAC1, HOXA10, PAGR1, IL1B, WDR5B, TP63, HJURP, NASP, SPTY2D1, CITED2, KDM8, SGF29, TSPY4, KANSL2, CEBPB, HDAC7, AEBP2, SUPT20H, IPO7, DACT1, MPHOSPH8, ETS1, HNRNPD, SPIN3, HP1BP3, PARP10, NAP1L2, NPM2, RAC1, WBP2, HEMK2, KMT2C, ANP32B, H4C9, SAMD1, ZMYND11, MSL2, PAXIP1, RESF1, SCML2, H3C1, TLK1, TDRD3, KLF4, JDP2, KDM5B, RUVBL1, SMG5, PRMT3, TAF9, SUPT16H, NKX3-1, HIPK4, WRAP53, WIZ, H4C6, FOXP3, TSPYL2, H2AC17, SHPRH, RTF1, H3C6, CREBBP, USP49, HEY2, USP17L2, MLLT6, ASH2L, MORC3, HDAC4, H4C12, ATF7IP, UBE2U, JMJD1C, NUDT21, TNP2, HINFP, PADI3, LRWD1, ING5, PAX5, ZNF541, TP53BP1, ARB2A, CDAN1, APBB1, IKZF3, ARID5B, TAF6L, RING1, SOX9, PHF20, HIRIP3, ATXN7L3, BCAS3, H2BC3, PHF10, PRDM16, CBX1, TSPYL5, GATAD2B, SSRP1, SIRT3, TSPYL1, HCFC1, SFMBT2, PHC2, SATB2, H2BC9, UBE2E1, SIRT2, RPS6KA5, SNCA, RAD9A, H3C4, ACTR6, PHIP, MBD3, CAMK2D, SPI1, CTCFL, PIWIL2, CECR2, MORC4, CCNB1, AKAP8L, SETDB2, KDM7A, CENPW, CBX3, H3C12, AIRE, HSP90AB1, SUZ12, PRKD1, BLTP3A, AKAP8, USP3, ZMYND8, PRMT2, ATXN7, PRKD2, DPF2, SUPT7L, SFMBT1, CHEK1, TCF21, FAM156B, SMARCD2, MYC, ZCWPW1, SMARCC2, NFKB2, DOT1L, SAMD7, L3MBTL3, ATAD2B, APOBEC1, KAT2B, MBIP, ZCWPW2, ANP32E, HDAC3, POLE3, RCC1, RIOX2, RFXANK, ZNF451, NSD3, LCOR, PCGF5, CREB1, TET1, JADE1, EPAS1, ARID4B, GRWD1, CDC45, TAF1L, MIER2, CHRAC1, IWS1, NAA50, TSPYL4, ZNF274, CDKN2A, H2BC11, KANSL1, SAP30L, MECOM, CRTC2, ARRB1, PABPC1L, ZMPSTE24, PCGF1, UBR2, ATAD2, H2BC12, PADI2, SMAD4, RAG2, TRAF6, HUWE1, H3-3B, CABIN1, USP7, WDTC1, PRKN, H2BC17, GATAD1, PHC3, BRCA2, PPM1D, CENPT, EZH2, KMT2B, PARK7, H4C13, RAG1, EPC1, TBL1XR1, SMARCA4, HIF1A, HES1, LIN54, SUV39H2, GFI1, PRDM7, KDM4E, UCN, MYB, TSPYL6, AURKB, RCOR2, MTF2, HPF1, KPNA2, H4C5, JARID2, BRD1, HNRNPC, H2BC4, CBX5, MAPK3, MORC2, CHD8, IRF4, ELP6, H3C14, ANP32A, MAGEA2B, HMGA2, MEN1, TASOR, CCNA2, WDR82, WAC, PHF13, TRIM16, H2AC13, H2BC21, MSL3, DNAJC2, KDM2B, ACTL6A, CENPQ, ACTR8, H2BC14, JADE3, H2AC8, CENPC, NRDE2, ACTBL2, SETDB1, MYOD1, JMJD7, H4C7, THAP7, KMT5C, GCM1, M1AP, SAMD13, TRIM37, BRD7, UBE2N, SETSIP, RSF1, STAT1, RERE, CENPH, H4C8, SETD2, RNF168, NCAPD3, SMYD2, SBNO1, GLYR1, SMARCB1, CHD1, RYBP, DPY30, NR1H4, GMNN, H2AJ, H2AC20, TBL1Y, H3C2, H1-6, PER1, CKS2, PKN1, RCOR3, HDAC2, EID1, MTHFR, LRRK2, PIH1D1, H2BC13, PADI4, H1-10, SIN3A, TOP2B, BAZ1B, NCOA1, ESR1, YWHAE, MAP3K7, TLK2, CHD4, SBNO2, JADE2, SPIN2B, INO80E, MCRS1, SMARCA1, FMR1, EPOP, BRCC3, SMARCD1, TSPY3, PRKAA1, TADA1, PBRM1, H2AZ2, AURKC, H3C11, FOXA1, SPHK2, ARID2, H2BC1, CCND1, SIRT6, H2AC15, KMT5A, CENPL, ERCC6, NACC2, MORF4L1, PAX6, NPM3, SUDS3, TOP2A, PAK1, DMAP1, CHD7, SMARCC1, CUL4B, SRF, RNF20, L3MBTL4, IPO4, BRMS1, PAF1, PIWIL1, TRIM28, H2AC4, KDM5C, MAGEA2, RBBP7, SMARCE1, KAT7, BRPF1, H2BC15, SKP1, BPTF, HDAC5, MAGEA1, KMT2E, SP2, PHF21A, ACTR5, CDC20, DNMT3A, SREBF1, LEF1, BRD9, KANSL3, ELP1, USP16, CAMTA2, HSF4, HIC1, H1-4, KDM3B, SART3, PCNA, H2AC7, PHF19, NPM1, INO80C, NR2E1, HAT1, PADI1, MYOCD, ARID1A, H4C1, CDK2, ZBTB1, GCG, H1-8, H4C16, SCMH1, BRD3, CDY1, PARP9, HMGB2, H2BW1, H2AP, HR, PER2, CENPM, HELLS, BRWD1, NFKB1, NR2C1, SCML1, SFPQ, TADA2B, KAT14, SPIN4, KDM1A, HIRA, INO80, PHF6, TAF12, MLLT10, H3C10, BAZ2B, CDK5, MSH6, SIRT7, CENPU, PRDM9, NTMT1, MORF4L2, TP53, KDM3A, TRMT112, ELP5, PRKCA, C6orf89, H3C15, MBTD1, FBL, ZNFX1, MTA3, H2BC5, BAZ2A, H2AB3, SKIC8, ING1, PHF2, H2AC11, H2AC21, RNF2, ZBTB7B, PINK1, CDC73, MEF2A, PHF8, H4C15, CENPO, CENPA, FAM156A, OGT, BRD8, RUVBL2, PRDM5, CTR9, MBD2, OTUB1, SUV39H1, ELP2, LCORL, BAZ1A, H2AC1, PWWP2A, H2AC14, H2AZ1, USP21, NELFE, JAK2, SETD3, ECD, PSME4, RBBP5, DCAF1, INO80B, EP300, TSPY8, TAF10, INCENP, DDB1, DTX3L, PRKAA2, ARID1B, H2BC26, RCOR1, GLI3, PRDM12, TRIM24, KAT6A, PRKCB, CBX4, REST, KDM4A, BAP1, CRY1, PHF1, MLLT3, PRDM1, MECP2, H2AX, RB1, H2AC25, TFAP4, H4C14, DNMT1, SPIN2A, RBM14, H3C7, KNL1, PAX3, SNW1, HASPIN, H3-3A, ACTL6B, KDM5D, NCAPD2, KMT5B, CLOCK, MEF2D, RIF1, PPHLN1, BHLHE41, TET2, MTA1, TAF5L, SETMAR, CENPS, OTUB2, KDM4C, UIMC1, MPND, PCGF6, H2AC6, CDYL, H4C4, NAP1L3, H2BC6, PADI6, DEK, CDK9, CHD3, ASH1L, NEK11, SMCHD1, HDAC11, BRMS1L, EPC2, H1-5, H4C3, PCGF3, BRDT, ATM, CHAF1B, H3C8, PWP1, EP400, SET, H2AB1, PCGF2, SMARCD3, KMT2A, BCOR, NSD2, NOC2L, UHRF1, RNF8, WDR5, ITGB3BP, ZNF335, KAT5, TNP1, CENPN, AICDA, BMI1, DYDC1, TONSL, MAP3K12, H2BW2, MACROH2A2, H2BC10, HDAC10, COPRS, SETD7, HMG20B, SUPT6H, TSPY10, L3MBTL1, WDR77, H2BC18, ARID4A, NAP1L1, CHD5, NAA60, TRIP12, SMARCA2, CKS1B, RLF, SUPT3H, SRCAP, USF1, KDM5A, LDB1, CIRSR, CENPI, NCOR1, TPR, ATRX, TOP1, CTNNB1, CTCF, SATB1, NSD1, MAPK8, H1-1, HSPA1A, CENPP, USP15, DPF1, MCM2, CDK1, TRIM68, BRD2, CARM1, TNKS, LEO1, PRMT7, H3C3, MEF2C, CTSL, KCTD21, SDR16C5, ZMYND15, MSL1, H2AC16, INSM1, CXXC1, EHMT1, DR1, KDM1B, USP22, HDAC6, CD1D, ZNHIT1, SP1, SMYD1, OIP5, MUC1, GPS2, DDB2, SAP30, MST1, JMJD6, ELP4, KANSL1L, ATF2, ZBTB7A, UBE2A, DPPA3, MRGBP, HMGB1, MIER1, BAHD1, TET3, TRRAP, HMGA1, TADA3, EGR1, L3MBTL2, SIRT1, PHC1, RBBP4, RRP8, CENPX, NAP1L5, TADA2A, PRKCD, CBX2, DHX36, KDM2A, TRIP4, HDAC8, RPS2, MIS18BP1, HDAC9, H1-0, SMARCA5, CHD2, CTBP1, H3C13, UBN1, NCOR2, SETD6, RELA, SMYD3, BRPF3, IPO9, NRIP1, MIER3, TSPY2, PRDM14, EZH1, NAA40, AURKA, YEATS2, LIF, ING3, SPIN1, TAF1, KDM6A, TWIST1, WDR70, PRDM4, ASF1A, BEND3, NIPBL, KAT8, SETD1A, NUDT5, MTF1, H3-4, H2AC12, H2BC7, UHRF2, DPF3, FBLL1, DYDC2, AUTS2, CBX8, KAT2A
Column: 41525_2023_363_MOESM2_ESM.xlsx-Supplementary_Table_6-Unnamed_13
Caption: We obtained WGS from **1**  Supplementary Tables

Genes (268): KAT6B, VPS72, H4C9, ACTL6A, H3C4, ATF2, PADI6, NFKB2, GATAD2A, TADA2A, PHF21A, MTA3, H2BC13, H3C13, ELP5, KAT6A, ING4, TAF10, RPS2, MTA1, KDM5D, ENY2, ARID5B, RBBP7, ELP3, KDM4B, BRPF1, H4C11, KMT5C, ARID4A, KAT8, KDM6B, H4C16, H2BC11, H4C8, JAK2, KDM5B, SMARCD2, CARM1, RELA, SUDS3, MCRS1, WDR5, PHF2, HDAC3, CCND1, H2BC26, OGT, TADA3, NSD3, EPC1, SETDB1, SUPT7L, SMARCC2, HDAC10, EP300, KDM1B, H3C1, ARID2, SUV39H2, TADA1, KDM6A, KDM3B, TAF12, ING5, H2BC3, H2AC4, CLOCK, ASH2L, GPS2, PRMT6, ARID1B, PRMT5, H4C13, NCOA1, KMT2D, JADE2, H4C15, PRDM16, HCFC1, SMARCC1, H2BC5, NCOR1, H3C15, EZH2, H2AC11, H3C3, H3C14, H2AC12, ATF7IP, H3C7, DOT1L, TBL1XR1, AEBP2, KMT5A, HDAC8, KMT2C, SAP130, KDM5C, MTA2, KANSL3, H2AC13, H4C6, UTY, TAF5L, SMARCE1, CHD4, ELP6, CREBBP, SAP30L, REST, PRMT7, MORF4L2, H4C12, KDM7A, MEAF6, SUZ12, SMARCD3, H2AC16, H2AC17, ELP2, H2AC6, H4C1, SETD1A, H4C5, MSL2, ASH1L, NSD1, NCOA2, SAP18, USP22, RUVBL1, KMT2A, COPRS, CDK4, KAT7, CHD3, PAX3, DMAP1, WDR77, SUPT20H, ACTB, DPY30, HDAC2, KDM1A, EED, JADE1, H2BC21, PRMT1, RBBP4, BRWD1, JMJD6, TBL1X, KMT2E, SGF29, H2AC1, H2AC14, TRRAP, KAT2A, H2AC18, EHMT1, KANSL2, SAP30, BRD8, MECOM, SMARCB1, SETD1B, MBIP, H4C2, KDM4D, BRMS1, TAF9, H2AC21, SMYD3, SETDB2, PBRM1, H4C3, MRGBP, KMT2B, SETD6, MSL3, H2AZ1, H2AC8, EHMT2, H2AB1, PADI3, JADE3, PADI1, SMARCA2, HMG20B, ACTL6B, H2AZ2, GATAD2B, H3C10, SUV39H1, SUPT3H, YEATS2, TADA2B, H2AC25, DNMT3A, KDM2B, SMARCA4, KDM3A, RBBP5, H3C2, H2AJ, HAT1, KANSL1, SETD3, RCOR1, PRDM9, BRPF3, MORF4L1, H3C12, H2BC17, NSD2, H2AC19, MBD3, H2AC15, PHF20, H2BC1, YEATS4, RIOX2, H3C8, H2BC12, SMYD2, H3C11, PRMT3, PHF8, KDM2A, PADI4, ING3, BRD1, MSL1, KAT5, H4C4, KDM4C, H2BC15, NCOR2, SETD7, PADI2, RUVBL2, H2BC14, KAT2B, H2BC9, EP400, H4C14, ELP4, KMT5B, KAT14, H2AX, ARID1A, H2AC20, SETD2, ATXN7L3, DR1, KDM5A, H2BC18, SMARCD1, ARID4B, ELP1, KDM4A, TAF6L, NFKB1, H3C6, H2AC7, ATXN7, HDAC1
Column: 41525_2023_363_MOESM2_ESM.xlsx-Supplementary_Table_6-Unnamed_14
Caption: We obtained WGS from **1**  Supplementary Tables

Genes (271): H2AC4, GATAD2A, H2BC11, ARID5B, H2AZ2, ARID4A, CDK4, H2BC14, KANSL1, KMT5A, KDM4A, PADI4, RCOR1, JADE1, KDM2A, SGF29, JADE3, H4C14, ELP6, KMT2A, RBBP5, TAF12, H4C15, H4C9, SAP130, H4C6, ATXN7L3, SAP30, GPS2, ING4, MEAF6, H2BC26, KAT6A, SUPT20H, PADI1, KDM4D, HDAC8, WDR5, EPC1, ATF2, NFKB1, H2BC3, SMARCC1, H2BC10, H3C6, H4C2, VPS72, KDM7A, MORF4L1, KAT5, BRD1, KAT7, KAT2A, H4C5, ASH1L, SMARCD1, KMT2E, MSL1, NCOA2, H4C4, ATF7IP, SMYD2, SETDB2, TBL1XR1, DNMT3A, PRDM16, ARID4B, MORF4L2, SETD6, H2BC5, H4C11, H2BC4, SUDS3, H3C8, PADI3, KDM1A, OGT, EP300, KDM5A, KDM3B, H2BC9, PRMT1, H2AC11, SETD1B, ARID1B, SMARCD2, KAT6B, H3C14, TAF6L, RBBP7, H3C3, TAF5L, H2AC17, KDM2B, MSL3, SAP30L, H3C13, KAT8, HDAC2, CLOCK, H3C1, KMT2C, COPRS, KMT5B, JAK2, MTA3, SMARCC2, YEATS2, H2BC6, NCOR1, SAP18, H2AC1, MTA1, H4C3, TADA1, H4C16, H2BC1, SETD3, MRGBP, H3C11, TBL1X, MBIP, H2BC7, KDM6A, BRD8, H4C8, JMJD6, SUPT7L, H3C2, CHD3, H2BC15, H2BC13, SMARCB1, TADA2A, HDAC1, RUVBL2, SMARCE1, NCOR2, H2AC20, RELA, EP400, ACTL6A, REST, UTY, HDAC10, H2AZ1, ELP5, CHD4, ARID2, BRPF3, H2AB1, KDM5B, PADI2, PHF21A, EHMT1, KANSL2, H3C7, ELP1, SUV39H1, KANSL3, MECOM, MSL2, WDR77, MBD3, MCRS1, H2AC15, MTA2, NSD2, HDAC3, H4C12, DMAP1, H3C12, KDM4B, H2BC12, ING5, H3C10, H2BC17, GATAD2B, SMARCA2, H2AC6, KDM6B, SETD1A, AEBP2, DPY30, H2BC8, SUPT3H, BRMS1, RIOX2, RPS2, ACTB, ING3, ELP2, SETDB1, H4C13, TAF10, SMARCD3, PBRM1, EED, KAT2B, H3C15, PRDM9, ATXN7, RBBP4, H2AX, DOT1L, KDM5C, CREBBP, BRWD1, JADE2, KMT2B, H2AC7, PHF2, CCND1, ARID1A, SMARCA4, TADA2B, KDM4C, H2AC8, SUV39H2, H2BC18, ASH2L, KMT2D, NSD3, PRMT3, H2BC21, ACTL6B, NSD1, ENY2, SETD2, HCFC1, PAX3, H2AC21, ELP4, TAF9, H2AC12, PRMT5, KDM1B, EHMT2, PHF8, H2AC16, H2AC25, YEATS4, HAT1, TADA3, BRPF1, H3C4, KDM5D, HMG20B, NFKB2, H2AC14, KDM3A, NCOA1, PRMT7, ELP3, SUZ12, H4C1, H2AC13, H2AJ, SMYD3, TRRAP, SETD7, EZH2, KMT5C, CARM1, DR1, PHF20, KAT14, RUVBL1, PRMT6, USP22, PADI6
Column: 41525_2023_363_MOESM2_ESM.xlsx-Supplementary_Table_6-Unnamed_15
Caption: We obtained WGS from **1**  Supplementary Tables

Paper: PMC10354062 (part 3 of 6)
